Gene lists read by software from the paper's tables and supplementary files (Rummagene). Names were converted to human gene symbols, whatever the organism studied; row order is not kept.

Genes (10): ARG1, DPEP2, GAPDH, IL10, IL6, NOS2, STXBP6, TCN1, TGFB1, TNF
Column: 12935_2025_4054_MOESM1_ESM.docx-0-Gene

Paper: PMC12625370
